Paper: PMC11736399
Source: Rummagene, which extracts columns of genes from supplementary tables. Genes are given as human symbols even where the study used another organism, and not in the table's order.

Column: mmc1.xlsx-Sheet1-The_detailed_list_of_all_ICDRGs
Genes (34): CALR, BAX, MYD88, CASP1, CXCR3, HSP90AA1, IL17RA, IL10, IL1R1, LY96, PDIA3, IL6, HMGB1, CD4, CD8B, IFNA1, ATG5, IFNG, PIK3CA, IFNB1, FOXP3, IFNGR1, CD8A, P2RX7, ENTPD1, NT5E, TLR4, CASP8, NLRP3, PRF1, IL1B, EIF2AK3, TNF, IL17A
